Paper: PMC5199145
Gene lists read by software from the paper's tables and supplementary files (Rummagene). Names were converted to human gene symbols, whatever the organism studied; row order is not kept.

Column: baw155.nxml--Experimental_annotations
Caption: function, a process, and/or a cell component for a total of 4981 GO annotations (**Table 2**)  Annotation statistics for proteins with members participating in autophagosome assemblyRepresentative human proteinsATG13ATG11 (S. cerevisiae)ATG14ATG10TP53INP2RB1CC1ATG101ATG12ATG5ATG9ATG16L1, ATG16L2BECN1ATG3ATG2A, ATG2BULK1, ULK2, ULK3ATG4AWIPI1, WIPI2MAP1LC3, GARABAP, …VMP1PIK3C3SNX4 (Sorting nexins)STX17 (syntaxins)ATG7RAB1A, RAB23
Genes (14): ATG13, ATG7, TP53INP2, ATG12, ATG14, RB1CC1, BECN1, PIK3C3, VMP1, ATG4A, ATG3, ATG10, ATG101, ATG5
